Paper: PMC8686082
Source: Rummagene, which extracts columns of genes from supplementary tables. Genes are given as human symbols even where the study used another organism, and not in the table's order.

Column: 12864_2021_8240_MOESM1_ESM.xlsx-Data_extraction-Unnamed_20
Caption: Additional file **1**  Additional file 1. Data extraction of the included studies in the systematic review of host genetic factors and influenza disease severity
Genes (19): ACE, C1QBP, CCR5, CD55, CXCL14, FCGR2A, GLDC, IFITM3, KLRC2, MBL2, SFTPA1, SFTPA2, SFTPB, ST3GAL1, TLR2, TLR3, TLR4, TMPRSS2, TNF
